Gene lists read by software from the paper's tables and supplementary files (Rummagene). Names were converted to human gene symbols, whatever the organism studied; row order is not kept.

Genes (25): ABL1, ACVR2A, APC, ESR1, SCAF4, CDK12, ANTXR1, MAP3K1, FOXA1, NIPBL, SMAD4, CHD4, ATR, LATS1, KMT2C, TCF7L2, PIK3CA, GATA3, CREBBP, IRF6, CUL3, ERBB2, ARID2, ZFHX3, MAGI1
Column: pcbi.1006953.s026.xlsx-BRCA-OGM
Caption: the most highly ranking RMD, MS96 and OGM features for every cancer type in **S7 Table**  Most informative features for tissue classification.(A) Top 25 features ranked by 4 different suppervised feature selection methods for RMD classifiers for each cancer type. (B) Top 25 features ranked by 4 different suppervised feature selection methods for RMD classifiers for each subtype (separate classifiers for each cancer type). (C) Top 25 features ranked by 4 different suppervised feature selection methods for RMD+MS96+OGM classifiers for each cancer type. In each tab the top 25 features for each set of features are reported, along with their rank in the combined classifier.(XLSX)  Click here for additional data file

Genes (25): ABL1, CHD4, CHEK2, TP53, ATF7IP, CYSLTR2, ATM, GNAS, CBFB, AKT1, IL7R, ALB, MYC, BCL2, EGR3, AJUBA, ACVR1, CDKN2A, KMT2D, H1-4, BTG2, PAX5, SF3B1, BAP1, BRAF
Column: pcbi.1006953.s026.xlsx-CLLE-OGM

Genes (25): SF1, NUP93, APC, ERBB2, SOX9, CUL1, TP53, SCAF4, CACNA1A, ZBTB20, INPPL1, CHD4, GATA3, CYSLTR2, FBXW7, B2M, CDKN2A, ACVR2A, CDK12, SMAD4, PLCG1, PTCH1, ACVR1B, PIK3CA, ZFHX3
Column: pcbi.1006953.s026.xlsx-COAD-OGM

Genes (25): ELF3, FBF1, DACH1, PIK3CG, ERBB3, NOTCH1, CD70, STK11, SOX17, GNAS, TP53, KMT2B, PGR, RET, RNF43, SPTA1, CYLD, SMARCA4, CACNA1A, CDKN2A, SETBP1, EPHA3, FGFR3, RNF2, KMT2A
Column: pcbi.1006953.s026.xlsx-ESAD-OGM

Genes (24): JAK3, CUL1, CYLD, CD79B, TP53, IDH1, ARID1A, GPS2, ATF7IP, PIK3CG, KEL, BCL11B, ERBB4, CREB3L3, NR5A1, ATR, TRAF3, SPTA1, LEMD2, EGFR, GABRA6, IRF2, CHEK2, CHD3
Column: pcbi.1006953.s026.xlsx-GBM-OGM

Genes (24): TP53, MAP3K1, ABL1, TLR4, CACNA1A, MECOM, ZFP36L1, RAC1, MGMT, KIF1A, ARID5B, NIPBL, FOXQ1, ERBB4, CDKN2C, CASP8, RB1, RFC1, BRCA1, ATF7IP, NSD1, DICER1, KMT2D, NOTCH1
Column: pcbi.1006953.s026.xlsx-HNSCLUSC-OGM

Genes (25): ARHGAP35, PLCB4, GPS2, MYC, BAP1, KIT, PTCH1, PBRM1, NFE2L2, ATF7IP, AJUBA, CARD11, ARID2, EP300, FLT3, ALB, CBFB, CDKN1A, CTNNB1, CDKN2A, CSDE1, ACVR1B, CCND1, AXIN1, APOB
Column: pcbi.1006953.s026.xlsx-LIRI-OGM

Genes (25): IL7R, EGFR, POLE, KEAP1, SF1, POLQ, EZH2, BCL11B, EPHA3, ALK, DACH1, FLT3, PPP2R1A, TP53, STK11, KIF1A, HGF, APOB, PTPRD, SETBP1, PLCG1, KEL, GATA3, WT1, ANTXR1
Column: pcbi.1006953.s026.xlsx-LUAD-OGM

Genes (25): BTG2, ELF3, RHOA, APOB, MYC, H1-2, PTPRD, MAGI1, PAX5, TBL1XR1, SIN3A, BCL2, SMARCA4, B2M, H1-4, CASP8, SLTM, KMT2D, PIM1, CDKN1B, MYD88, CREBBP, BCL2L11, CARD11, TNFAIP3
Column: pcbi.1006953.s026.xlsx-MALY-OGM

Genes (25): EPHA3, NF1, PGR, SETBP1, COL5A1, KMT2D, GABRA6, FGFR2, CACNA1A, DACH1, PLCB4, IL7R, PTPRD, CARD11, ERBB4, KMT2B, KEL, APOB, EPAS1, ALB, PDGFRA, MECOM, MGAM, SPTA1, MAGI1
Column: pcbi.1006953.s026.xlsx-MELA-OGM

Genes (25): ATR, CBFB, BCL2, CHD3, BCL2L11, FBXW7, SMARCA4, ANTXR1, CREBBP, BAP1, PTCH1, CDKN2A, CARD11, ARHGAP35, ABL1, ACVR1, LZTR1, H3-3B, ATXN3, LEMD2, TP53, AKT1, EGR3, AJUBA, ACVR1B
Column: pcbi.1006953.s026.xlsx-MB-OGM

Genes (25): CNOT9, FGFR2, BCL2, CARD11, BRCA1, DHX9, TLR4, CDH1, ARID1A, CNKSR3, TP53, CHD3, INPPL1, CDK12, CDK4, EEF2, ATM, ARID2, IRF6, EPHA2, APC, GATA3, MAGI1, MYC, EEF1A1
Column: pcbi.1006953.s026.xlsx-OV-OGM

Genes (24): BRCA2, PIK3R1, FGFR3, CDKN2A, BCL11B, MUC6, PLXNB2, NCOR1, TGFBR2, SF1, RNF111, PAX5, NOTCH2, NSD1, EEF2, SMAD4, TXNIP, EGR3, CDH1, PTPRD, ASXL2, GNAS, RNF43, ZNF133
Column: pcbi.1006953.s026.xlsx-PACA-OGM

Genes (25): CBFB, ASXL2, CHD8, AKT1, ATM, H3-3B, CARD11, KMT2C, TGFBR2, APC, CEBPA, KMT2B, ACVR1, ELF3, GATA3, CDH1, CDK12, TP53, AXIN1, PBRM1, CREB3L3, FOXA1, SPOP, TBL1XR1, MAPK1
Column: pcbi.1006953.s026.xlsx-PRAD-OGM

Genes (25): ALB, MAGI1, PGR, RB1, APOB, TP53, PTPRD, SETD2, CIC, GATA3, PIK3CB, EGFR, GNAS, ATM, CNBD1, NOTCH1, CACNA1A, CDH1, ESR1, VHL, PBRM1, PDGFRA, COL5A1, MYH9, SMAD4
Column: pcbi.1006953.s026.xlsx-RECA-OGM

Genes (25): EGFR, SLC19A1, EPHA3, BRCA2, EGR3, SPTA1, CDH1, TBL1XR1, FAT1, GATA3, RAD21, ACVR1B, KMT2C, ATM, EP300, COL5A1, RB1, NUP133, IL7R, FOXA2, APC, RXRA, TP53, CHD8, ARID1A
Column: pcbi.1006953.s026.xlsx-SARC-OGM

Genes (24): EPHA2, BCL2, TP53, ELF3, TNFAIP3, ASXL2, PDS5B, SMAD4, BRCA1, EEF1A1, GNAS, IL7R, RHOA, RXRA, CSDE1, AKT1, DHX9, BAP1, ESR1, CDH1, RPL5, PGR, TSC2, SPTA1
Column: pcbi.1006953.s026.xlsx-STAD-OGM

Genes (25): CTNND1, ARID1A, RNF43, CACNA1A, PPP2R1A, PIK3R1, SCAF4, CHD4, TP53, XPO1, SPOP, MGMT, CTNNB1, ARHGAP35, PIK3CA, MSH2, RXRA, CTCF, BCL2L11, CIC, ATM, NRAS, FBXW7, POLQ, MET
Column: pcbi.1006953.s026.xlsx-UCEC-OGM

Paper: PMC6483366
